Gene lists read by software from the paper's tables and supplementary files (Rummagene). Names were converted to human gene symbols, whatever the organism studied; row order is not kept.

Genes (5): ATM EZH2 LAMB4 SF3B1 TP53
Column: pone.0167641.s002.docx-0-Gene
Caption: we have selected random subset of mutation, ATM, TP53, SF3B1, LAMB4 and EZH2. Primers (**S2 Table**)  Primer sequences used for Sanger sequencing of 16 selected variants.(DOCX)  Click here for additional data file

Genes (90): ANKHD1 ARID1A ASXL1 ATM ATRX BAX BAZ2A BCOR BIRC3 BRAF BRCC3 BRD2 CARD11 CCND2 CD79A CD79B CDKN1B CDKN2A CEBPA CHD2 CHEK2 CNOT3 CREBBP CSF1R DDX3X DNAJC11 DYRK1A EGR2 EWSR1 EZH2 FAT4 FBXW7 FSIP2 FUBP1 GATA2 GNB1 H1-4 ICE1 IGLL5 IKZF3 IRAK1 IRF4 ITPKB KIT KLHL6 KRAS LAMB4 LRP1B LUC7L2 MAP2K1 MED1 MED12 MGA MTREX MYD88 NFKBIE NKAP NOTCH1 NRAS NXF1 PIM1 POLR3B POT1 PRKD3 PTPN11 RB1 RPS15 RUNX1 SAMHD1 SCRIB SETBP1 SETD1A SETD2 SF1 SF3B1 SH2B3 SPEN STAG2 SYNE1 TCF12 TLR2 TP53 TRAF2 TRAF3 XPO1 XPO4 ZC3H18 ZMYM3 ZNF292 ZRSR2
Column: pone.0167641.s006.docx-0-Gene
Caption: among Koreans was ATM (20.8%), followed in order by TP53 (14.6%) and SF3B1 (10.4%) (**S6 Table**)  Frequencies of mutated genes (%) in Caucasian, Chinese and Korean populations.(DOCX)  Click here for additional data file

Genes (15): ATM BCOR CDKN2A CHD2 DDX3X EGR2 KLHL6 MED12 MYD88 NOTCH1 POT1 SAMHD1 SF3B1 TP53 ZMYM3
Column: pone.0167641.s007.docx-0-Gene
Caption: multiple comparison, there were no statistical difference in mutation frequency between Caucasians and Koreans (**S7 Table**)  Mutation percentage difference between Caucasians and Koreans.(DOCX)  Click here for additional data file

Genes (87): ASXL1 ATM ATRX BARD1 BCOR BIRC3 BRAF BRCC3 BRD2 BRD4 CARD6 CBL CCND1 CDKN2A CEBPA CHD2 CSF1R CSF3R DAP3 DDX3X DIS3 DNMT3A EEF1E1 EGR2 ETV6 EZH2 FAT4 FBXW7 FLT3 GARRE1 GATA1 GATA2 H1-4 IDH1 IDH2 IKZF1 ITPKB JAK2 KIT KLHL6 KRAS LAMB4 LRP1B MAPK1 MED12 MPL MYD88 NF1 NFKBIE NOTCH1 NPM1 NRAS PHF6 PLEKHG5 POLG POT1 PRKD3 PRPF40B PTEN PTPN11 RAD21 RB1 RIPK1 RUNX1 SAMHD1 SCRIB SETBP1 SF1 SF3A1 SF3B1 SH2B3 SMARCA2 SMC1A SMC3 SRSF2 STAG2 TCF12 TENT5C TET2 TGM7 TP53 U2AF1 U2AF2 WT1 XPO1 ZMYM3 ZRSR2
Column: pone.0167641.s001.docx-0-Genes
Caption: genetic lesions that drive CLL, we performed targeted sequencing for 87 hematology malignancy-related genes (**S1 Table**)  Gene panel for targeted sequencing.(DOCX)  Click here for additional data file

Paper: PMC5154520
